Gene lists read by software from the paper's tables and supplementary files (Rummagene). Names were converted to human gene symbols, whatever the organism studied; row order is not kept.

Genes (5): IL6, IL1B, GAPDH, IL4, MT-CO2
Column: ECAM2020-8836080.nxml--Genes
Caption: NF-κB, IL-4, and COX2 was selected from previously published studies [17–19], as mentioned in **Table 1**  Primer sequencesIL-4IL-6TNF-αNF-κBCOX2IL-1βGAPDH

Paper: PMC7749762
